Source: Rummagene, which extracts columns of genes from supplementary tables. Genes are given as human symbols even where the study used another organism, and not in the table's order.

Genes (17): C21orf91, CDIP1, COQ10B, DGKD, FAM169A, HARBI1, IRS1, KRT17, KRT3, PFN4, SERTAD2, SGK1, SNED1, SRL, TCIM, TESK2, UBALD2
Column: pone.0052177.pdf-3-RIC8A

Paper: PMC3530609
